Paper: PMC8440797
Source: Rummagene, which extracts columns of genes from supplementary tables. Genes are given as human symbols even where the study used another organism, and not in the table's order.

Column: fphar-12-722017.nxml--Gene_symbol
Caption: expression levels in HCs, 10 circRNAs were all upregulated in new-onset patients with RA (**Table 2**)  Differentially expressed circRNAs in plasma from new-onset patients with RA and healthy controlsDUSP22NOX4HNRNPA1P48SMARCC2UBAP2PARP4VPS18ADAMTS6PTGES3KLHL20
Genes (10): PTGES3, KLHL20, NOX4, ADAMTS6, SMARCC2, UBAP2, VPS18, DUSP22, PARP4, HNRNPA1L3
